Gene lists read by software from the paper's tables and supplementary files (Rummagene). Names were converted to human gene symbols, whatever the organism studied; row order is not kept.

Genes (6): RPS13 RPS15 RPS16 RPS17 RPS18 RPS19
Column: polymers-13-04312.nxml--Number_of_Sample; polymers-13-04312.nxml--Sample
Caption: NPs electrospun fibers, indicating a better corrosion protection efficiency, as can be appreciated in **Table 5**  The electrochemical parameters from Tafel polarization curves for bare stainless steel (AISI 304) and the PCL electrospun samples after immersion in 3.5 wt% NaCl aqueous solutionReference steelS12S13S14S15S16S17S18S19

Paper: PMC8706923
